Paper: PMC5059835
Source: Rummagene, which extracts columns of genes from supplementary tables. Genes are given as human symbols even where the study used another organism, and not in the table's order.

Column: main.nxml--Batch; main.nxml--Batches
Caption: The results of % porosity and % drug content are provided in **Table 5**  % Porosity and % drug content of batches (F1–F9)F1F2F3F4F5F6F7F8F9
Genes (7): F3 F2 ATP5PF F9 F5 F7 F8
